Paper: PMC6290031
Gene lists read by software from the paper's tables and supplementary files (Rummagene). Names were converted to human gene symbols, whatever the organism studied; row order is not kept.

Column: Data_Sheet_1.docx-1-B_cells
Caption: in addition to the 332 cell surface markers included in the LEGENDScreen™ panel (Figure **S1**)  Click here for additional data file
Genes (54): ABCG2, ADAM10, ALCAM, BTLA, CCR10, CCR6, CD180, CD200, CD200R1, CD209, CD22, CD24, CD44, CD47, CD48, CD52, CD53, CD55, CD6, CD74, CD81, CD84, CD86, CD9, CD99, CR1, CTLA4, CXCR4, DPP4, ENTPD1, FCRL4, FLT3, HLA-E, ICAM2, ICAM3, ICOSLG, IFNLR1, IL15RA, IL21R, KLRF1, KLRK1, LY9, PECAM1, PTPRC, PTPRJ, SLAMF6, SLAMF7, TFRC, TNFRSF13B, TNFRSF13C, TNFRSF14, TNFRSF4, TNFSF4, TSPAN7
